Gene lists read by software from the paper's tables and supplementary files (Rummagene). Names were converted to human gene symbols, whatever the organism studied; row order is not kept.

Genes (5): DRD1 DRD2 DRD3 DRD4 DRD5
Column: jcav10p1622.nxml--Targets
Caption: Dopamine receptors agonist or antagonist function as an inhibitor of cancerDRD1DRD1,DRD5DRD2DRD2,DRD3DRD3DRD4DRD5DRs

Paper: PMC6548012
